Source: Rummagene, which extracts columns of genes from supplementary tables. Genes are given as human symbols even where the study used another organism, and not in the table's order.

Genes (232): MAPK8 CDK3 CDKL2 ERN2 PKN3 EPHA1 MYLK PASK NEK4 NTRK3 MKNK1 NUAK2 SIK2 MUSK TRRAP STK32C EPHA8 JAK3 CDK7 MLKL NLK MAP3K12 CDK4 MET MARK3 PIM2 TLK1 DMPK TNK2 NRK PTK6 ERBB4 GRK4 PRKACA TBK1 FYN EPHB3 PAK1 PRKCQ PAK6 EPHB1 TAF1 CAMK2B DSTYK TRIM24 MAP4K2 ERN1 NEK2 MAP3K6 CDC7 BRAF STK11 CAMK2G INPP5D MATK RIPK4 ACVRL1 PDK1 CDK15 STKLD1 DYRK2 DYRK1A LIMK1 PAK3 EPHA2 SRPK2 NEK8 PRKD2 KSR2 MAP2K7 AKT3 MAP3K19 EPHB4 TAOK2 AURKA TSSK4 SRMS ALPK1 FER TTBK2 MAP2K2 NRBP2 MAP3K14 EPHA4 GSK3A IRAK3 NRBP1 MAP3K11 SGK1 PIP4K2C SNRK TESK2 PIP5K1B RPS6KA5 STK10 EPHA5 CDK13 MAP4K1 DDR2 HIPK1 OBSCN MAPK4 CAMK1 MAP4K5 DAPK1 ULK4 MAP3K5 STK31 PRKCA PSKH2 ALK RAF1 RPS6KC1 PKMYT1 CDK19 PXK MAP3K7 MYLK2 TYRO3 YES1 SBK1 MAPK9 ALPK2 STK24 CALM2 BMX CSNK2A1 EIF2AK3 ULK2 NPR2 NUAK1 CDKL4 BRSK1 CLK1 PRKCE PRKD1 HIPK2 GUCY2F PIP5K1A TAS2R14 STYK1 DCLK3 ULK1 FGFR4 HIPK4 PIK3R2 CSNK1G2 MASTL MAP3K8 MAST4 FGR ULK3 IKBKB PRKCB CAMKK1 PNCK ERBB2 PIP4K2A ZAP70 COQ8A BMPR2 MAPKAPK3 PTK7 WNK3 RRM1 TEK ATM INSR MTOR CAMK2A GRK3 PDK4 BTK PIK3AP1 ITPR2 LMTK1 AXL PIM1 PDK3 ROS1 KSR1 MYO3B MKNK2 EEF2K FLT4 PTK2B PAK4 HIPK3 STK25 PLK1 EPHB6 TSSK3 MAPK6 WNK1 PRAG1 PRKCG MAP3K10 WEE1 RYK PLK2 TAOK1 FGFR2 PLCG1 PLCG2 TESK1 NEK6 PKN1 TNIK GRK5 MAP2K3 PRKG1 LRRK2 PBK PKD2 CAMK2D MAP2K4 STK40 CAMKV MAST2 STK32A CALM3 CSNK1D SCYL1 ADCK2 FLT1 BRSK2 STK32B SRC MAP3K13 INSRR FLT3 PAK5
Column: 12885_2016_2675_MOESM2_ESM.xls-A2780-Symbol

Genes (323): TOLLIP PAK4 ARPC2 DDR2 PRKX PINK1 LCP2 RPL6 TEK CHUK MUSK CDK11A PSD3 ZNF207 MKNK2 SCYL2 TGIF1 RIPK3 KSR1 BCORL1 TNFRSF11A PIK3C2A IRF3 FGFR1 EHF CDK14 TNFRSF4 LAX1 TAS2R14 SPEG NEK1 POU2F2 TNFRSF1B TRPM6 MAP2K7 STK24 CDC7 PIK3C2B CARD6 STK36 HOMER2 MAP4K3 TRAF2 ORAI3 NCOR1 PRKG1 STK33 TNFRSF17 MST1R IKBKE RELA PCGF3 INPPL1 EPHA8 ITPR3 ZDHHC13 LRRK2 STAP1 HIF1A DCLK2 PSKH1 TEX14 TRAF3IP2 GRK6 TRAF5 TSSK3 MAPK11 RET MAST3 ZNF215 ELF2 IL2RG LTBR RAP1GAP STAT6 IL15RA ZBTB32 ERN2 BUB1B BRD4 ROCK1 SMG1 IKZF2 PRP4K DDR1 CDC42 TLR8 BCAR1 IL9R ID1 NOTCH1 NLK LRRK1 ARPC4 ELL3 PRKCA PIP4K2A AURKA SPIB EPHB1 HCLS1 TRRAP SIGIRR CSNK1E ZFAT PRKD2 TGFBR1 WNK4 TNFRSF13C EBF1 BIRC2 NOTCH2 HASPIN CEBPA EDA2R ILF3 NEK3 PPP3CA SGK2 MYEF2 PKMYT1 GRK2 MAP3K7 GSK3A CD27 NLRC3 EDAR RAP1A TNFRSF9 SLA EEPD1 STK3 PIK3R3 IL1R1 FOXO1 TLR9 CD72 STKLD1 EVL PAK2 PSMD12 CDK17 SMARCA4 PDK3 TLR3 FOS IRF5 ARID3A DGKZ CARD10 PIK3AP1 CAMKK2 INSRR GATAD2B HIPK4 MYOCD SH2B1 TAB1 OCRL BATF3 CLK4 ORAI2 NFATC3 RIPK1 TNFRSF18 TAF1 PUF60 TCFL5 ELK1 MAP3K3 RRM1 IL22RA1 DUSP5 SMARCA2 ITPR1 NFATC2 FASTK FGFR2 PNCK GTF2I DYRK4 SCN2A MKNK1 PRKCB TNFRSF1A TNFAIP3 PSMD6 IRF2 ZNF439 ENAH BRDT FOSB PAX5 EPHA7 PLK3 PLK1 IL13RA2 LBP ZFP36L1 WEE1 CREB3L2 CD70 CRKL PDGFRB KIT CAMK1G TBX21 ZBTB7A NR3C1 SH2B3 MARK3 GUCY2F PIKFYVE PSMC3 MYO3B NEK8 SARM1 EPHB4 CDK12 DYRK1B IKZF4 TNK1 FOXC1 IL20RB ITK OXSR1 NCK1 NCF2 NFKBIE TNFRSF19 RIGI UBE2N MAP3K9 TSSK2 MAP3K2 TRIO NEK10 CDK2 NFATC4 NTRK1 PHKG2 PRKCD PLAGL1 TRADD CEBPB HHEX RPS6KB1 MYD88 PALD1 USP22 HOMER3 ILK TNFRSF12A ULK2 HMGB1 IRF4 TFCP2 MAPK3 HCK LIME1 CLN8 ITPR2 TSC22D1 NOD2 EIF2AK2 TNFRSF14 FGR SH2B2 CSNK2A1 RPS13 CSNK1G3 MIOX PPP3CC CCND1 NUAK1 MEF2D NRK DCLK3 TIRAP TP53RK IL10RB CDK13 HOPX TNFRSF8 TRAF6 KALRN CD40LG FAS ABL2 STK32A VRK3 MARK1 RAPGEF1 ROR1 TAOK1 PIM1 IFNLR1 TNFRSF10C TSSK6 ROCK2 PIK3CG TNFSF18 AKT3 PASK STK31 KDR RHEB IL1RAPL1 PPP3R1 MYLK FLT1 MINK1 DOCK2 CSNK1G1 ATR YES1 LIMK2 JADE2 TNFSF4 AFF3 UHMK1 JAK2 SRC
Column: 12885_2016_2675_MOESM5_ESM.xls-Sheet1-Symbol

Genes (55): BRD4 STK36 TLK1 RET NLK CDC7 GRK6 GSK3A CDK7 SGK2 EPHB1 CDK19 DSTYK PLK1 AURKA CSNK1G2 TRRAP PRKCA NEK2 ERN2 ITK HIPK4 DCLK2 CDK13 NUAK1 MAP3K8 TSSK3 PDGFRB PDK3 DCLK3 FER KSR1 NIM1K ALPK2 TEK GUCY2F INSRR MARK3 DDR2 TAOK1 MAP3K7 PRKCB LRRK2 BUB1B PIK3AP1 WNK1 RRM1 STK32A WEE1 PNCK KSR2 FGR MAP2K7 ERBB2 MKNK2
Column: 12885_2016_2675_MOESM1_ESM.xls-Flexiplate_100_pmol_SO_01409130-NCBI_gene_symbol

Genes (173): RPS13 PALD1 HOMER3 PRDM1 LTA SOS1 IL17RE CDC42BPG FER WNK1 UBE2N PPP3R2 OCRL MAX MTOR TNFRSF11A VAV1 EDA FES EPHB3 FN3K RET TNFRSF14 ZFP36L1 UBE2V1 ATR PTK2B MYT1 DSTYK CASK AFF3 CDK12 MARCKSL1 POU2F2 LEF1 ADCK5 MAP4K1 DGKQ SCYL1 CSNK1G2 RPS6KA5 NOTCH3 RUNX1 OXSR1 STK36 TLR10 LATS2 HES1 FASTK TWF1 ERBB2 ERBB3 RPS6KA3 MAPK14 ALPK2 TNFSF18 WEE1 BRSK1 ACVR2A MAL TNFSF12 ITK MYLK4 PRKACG RPL6 MST1R TXK MAST3 KSR2 EPHA3 RPS6KL1 GRB2 RPS6KA1 SHC1 DGKD ZNF439 IL36R CIT INSRR ALK PIK3CA AURKB PDGFRA CREB3L2 STAT6 MAP2K7 PRKCI ZNF827 BMPR1B MYEF2 PDGFRB ETV7 SGK3 ORAI3 RAPGEF1 IKZF2 TLR3 DEF6 TYK2 CD180 PRKACA PLEKHA2 PTK2 ELL3 BRD4 DDR2 SGK2 TNFRSF19 TAOK3 PTEN AMHR2 TWF2 TESK1 DCLK2 PTPN18 MERTK BUB1B PSMD6 NLRC3 MAP3K8 BRD3 TNFRSF8 BCORL1 PIK3R2 ARPC2 CSNK1A1 STAT5A MEF2A PHKG1 CLK2 MAP3K5 ZDHHC13 ILK EDA2R CDK3 GUCY2F CARD11 CDK10 CDK7 VAV3 ARPC3 MAPK3 GRK6 TNFRSF13C TTN RRM1 TLK1 CAMK1 NEK2 MAML2 PGLYRP1 BATF3 IKBKB RHOA ACVRL1 JUND CAMK4 PIK3AP1 IL13RA2 MAPK12 PAK5 CDK19 GIT2 MKNK2 AURKC CDK11A GUCY2D PDK3 RPS6KC1 TNFRSF10D ERN2 CDK17 CDKL5
Column: 12885_2016_2675_MOESM4_ESM.xls-Sheet1-Symbol

Genes (199): CDC42BPG LRRK2 NPR1 ITK MAP3K9 ERBB4 TYK2 MAP3K8 PIP4K2C RPS6KA3 PRP4K HIPK2 EPHB1 ERBB2 ADCK1 PAK6 TEC PRKG2 DYRK3 CDK16 PHKG2 CAMK2D CAMK1G PIK3R1 EPHA2 PDGFRB WEE1 PRKCQ PSMD12 EPHA3 EPHA7 MAPK12 AXL MAP4K4 NEK6 TTBK2 CDK15 PIP5K1A TRPM6 DDR1 PINK1 NEK10 NEK5 PBK MAP2K4 MAPK15 LYN PIK3AP1 NEK11 CDK10 SRPK3 BUB1B TRIB2 AURKA TNIK EEF2K MAP2K6 CDC42BPA PDK3 TXK NLK NEK9 MAPK9 TRRAP PNCK RPS6KA1 GRK6 ALPK2 STK17B DYRK1B OBSCN VRK1 PLK4 MKNK2 CDKL2 PRKCE EIF2AK3 FLT4 PKN1 VRK2 KSR2 MARK4 CSNK1G3 CDK7 MAPK1 SRPK2 ALPK1 MELK PDIK1L SRPK1 STK35 CAMK2G MAP3K7 CHEK1 TLK1 MAPK11 PDGFRA CSNK1G1 PLK3 DAPK3 BRDT STK32A NEK2 PIM3 ERBB3 MATK RPS6KA2 RPS6KA6 TLK2 PLK1 CDK4 STK38 SGK2 CDKL1 FGFR3 ALPK3 FGR STK39 ADCK2 ACVR2A STRADB CALM1 MAP3K19 MAPK7 GUCY2F ACVR1B GSK3A DCLK2 MAK RET LATS1 DSTYK STK36 BRD2 NUAK2 SGK1 MET PIK3R4 IRAK3 ZAP70 AKT2 STYK1 CAMK1D FER CDC7 CDK13 HASPIN RIPK4 DYRK1A TP53RK PRKCG CAMK4 TAOK1 TEK PDK2 KSR1 CAMKK2 MAPK8 EPHA5 AURKB CLK4 PDK4 MAP2K5 MAP3K2 CSNK1G2 PTK7 SGK3 EPHA10 NRBP1 EPHB6 ACVR2B ULK4 DCLK3 KDR TAF1L CDK19 SRMS GSK3B TRPM7 STK17A PIM2 PKD2 PRKD1 ERN1 BMPR2 WEE2 MARK3 MAP4K5 ROS1 PRKCB BRD4 TSSK3 HIPK4 STK11 PRKCA NUAK1 WNK1 CAMKK1 PAK2
Column: 12885_2016_2675_MOESM3_ESM.xls-Ovcar5-Symbol

Genes (14): CDC7 RRM1 AURKA PLK1 KSR2 ALPK2 EPHB1 MAP3K7 PIK3AP1 TLK1 BUB1B GRK6 NEK2 NLK
Column: 12885_2016_Article_2675.nxml--Gene
Caption: A2780 using shRNA library directed against the human kinome [6], and in Ovcar3 and Igrov**1**  The percentage of ovarian cancer tumors in TCGA are shown with a cut-off of log2 tumor/normal ratio in more than 40 % tumors detected by Agilent G4502A microarray chipsCSNK1G2DDR2GUCY2FITKLRRK2MGC42105MKNK2PDGFRBPRKCBRETTEK

Genes (10): PDGFRB RET ITK DDR2 CSNK1G2 MKNK2 TEK PRKCB GUCY2F LRRK2
Column: 12885_2016_Article_2675.nxml--Gene_1

Paper: PMC4997769
